Source: Rummagene, which extracts columns of genes from supplementary tables. Genes are given as human symbols even where the study used another organism, and not in the table's order.

Genes (98): ACTA1, ACTA2, ACTB, ACTC1, ACTG1, ACTG2, ACTN1, ACTN2, ACTN3, ACTR2, ACTR3, APC2, ARHGDIA, ARPC1B, ARPC2, ARPC3, ARPC4, ARPC5, ATM, BAIAP2, CD14, CSK, DIAPH1, EZR, F2R, FGD3, FGF1, FGF10, FGF12, FGF13, FGF14, FGF16, FGF18, FGF23, FGF4, FGF5, FGF7, FN1, FNBP1, GIT1, GNA13, GSN, IQGAP1, IQGAP3, ITGA4, ITGA5, LBP, MAP2K1, MAPK3, MATK, MPRIP, MRAS, MSN, MYH1, MYH11, MYH14, MYH2, MYH3, MYH4, MYH6, MYH7, MYH7B, MYH8, MYL1, MYL11, MYL12B, MYL4, MYL6, MYL9, MYLK, MYLK2, MYLK3, NCKAP1L, PAK1, PAK3, PAK6, PDGFD, PFN1, PFN4, PIK3C2G, PIK3CB, PIK3CD, PIK3R1, PIK3R5, PIP4K2A, PPP1R12B, RAC2, RHOC, RHOD, RHOH, RHOV, RND3, SSH3, VAV1, VAV2, VAV3, WAS, WASF1
Column: DataSheet7.XLSX-gene_list-Unnamed_0
Caption: WAS, FN1, and INS1 were differentially expressed in the dorsal root ganglia (Supplementary Material **S7**)  The expression levels of actin cytoskeleton-related genes in the dorsal root ganglia at 1, 4, and 7 days following sciatic nerve crush. Up-regulated genes were labeled in red while down-regulated genes were labeled in green  Click here for additional data file

Genes (41): ACTA1, ACTA2, ACTB, ACTC1, ACTG2, ACTR2, ACTR3, ARHGDIA, ARPC1B, ARPC2, ARPC3, ARPC4, ARPC5, BAIAP2, FNBP1, GSN, ITGA4, ITGA5, MPRIP, MYL1, MYL11, MYL12B, MYL4, MYL6, MYL9, MYLK, PAK1, PAK3, PAK6, PFN1, PFN4, PIP4K2A, PPP1R12B, RAC2, RHOC, RHOD, RHOH, RHOV, RND3, WAS, WASF1
Column: DataSheet5.XLSX-gene_list-Unnamed_0
Caption: total number of 41 genes were differentially expressed following sciatic nerve crush (Supplementary Material **S5**)  Differentially expressed genes in regulation of actin-based motility by Rho at 1, 4, 7, and 14 days following sciatic nerve crush  Click here for additional data file

Genes (91): ACTA1, ACTA2, ACTB, ACTC1, ACTG1, ACTG2, ACTN1, ACTN2, ACTN3, ACTR2, ACTR3, APC2, ARPC1B, ARPC2, ARPC3, ARPC4, ARPC5, ATM, BAIAP2, CD14, CSK, DIAPH1, EZR, F2R, FGD3, FGF1, FGF10, FGF12, FGF13, FGF14, FGF16, FGF18, FGF23, FGF4, FGF5, FGF7, FN1, GIT1, GNA13, GSN, IQGAP1, IQGAP3, ITGA4, ITGA5, LBP, MAP2K1, MAPK3, MATK, MPRIP, MRAS, MSN, MYH1, MYH11, MYH14, MYH2, MYH3, MYH4, MYH6, MYH7, MYH7B, MYH8, MYL1, MYL11, MYL12B, MYL4, MYL6, MYL9, MYLK, MYLK2, MYLK3, NCKAP1L, PAK1, PAK3, PAK6, PDGFD, PFN1, PFN4, PIK3C2G, PIK3CB, PIK3CD, PIK3R1, PIK3R5, PIP4K2A, PPP1R12B, RAC2, SSH3, VAV1, VAV2, VAV3, WAS, WASF1
Column: DataSheet3.XLSX-gene_list-Unnamed_0
Caption: expression levels of these 93 genes were then studied and listed in Supplementary Material **S3**  Differentially expressed genes in actin cytoskeleton signaling at 1, 4, 7, and 14 days following sciatic nerve crush  Click here for additional data file

Paper: PMC5788963
